Source: Rummagene, which extracts columns of genes from supplementary tables. Genes are given as human symbols even where the study used another organism, and not in the table's order.

Genes (2069): A2M AARS2 ABCA1 ABCB1 ABCC1 ABCC2 ABCC3 ABCC5 ABCC8 ABCD1 ABCF1 ABCG2 ABHD12 ABL1 ACACA ACAD8 ACAD9 ACADL ACADM ACADS ACADSB ACADVL ACE ACE2 ACER3 ACHE ACKR1 ACKR2 ACO1 ACO2 ACOD1 ACOT1 ACOX1 ACOX2 ACP1 ACSF2 ACSL1 ACSL3 ACSL4 ACTA1 ACTB ACTG1 ACTN2 ACTN4 ACVR1 ACVR1B ADA ADAM10 ADAM17 ADAM23 ADAM8 ADAMTS13 ADCY1 ADCY10 ADCY8 ADCYAP1 ADGRE2 ADGRE5 ADH1A ADH1C ADH5 ADIPOQ ADM ADORA1 ADORA2A ADORA3 ADPRS ADRB1 ADRB2 ADRB3 ADSL AEBP2 AFAP1L2 AGER AGPAT3 AGPS AGR2 AGRN AGT AGTR1 AGTR2 AHCY AHR AHSG AHSP AIF1 AIFM1 AIFM2 AIM2 AIMP1 AK7 AKAP9 AKR1A1 AKR1B1 AKR1C1 AKR1C2 AKR1C3 AKT1 AKT1S1 AKT2 ALAD ALB ALDH1A1 ALDH2 ALDH3A1 ALDH3A2 ALDH3B1 ALDH9A1 ALOX12 ALOX12B ALOX15 ALOX15B ALOX5 ALOX5AP ALOXE3 AMN AMPD1 ANG ANGPT1 ANGPT2 ANGPTL7 ANK2 ANO6 ANXA1 ANXA11 ANXA2 ANXA5 AOC3 AOX1 AP3B1 APAF1 APC APCS APEX1 APOA1 APOB APOE APOH APOL2 APOL3 APP AQP1 AQP3 AQP4 AQP5 AQP8 AR AREG ARF6 ARG1 ARG2 ARNT ARRDC3 ASAH2 ASH1L ASL ASNS ASPA ASS1 ATAT1 ATF2 ATF3 ATF4 ATF6 ATG13 ATG16L1 ATG3 ATG4D ATG5 ATG7 ATM ATP13A2 ATP2A2 ATP5F1A ATP5MC3 ATP5MK ATP5PD ATP6V1G2 ATR ATRN ATXN1 ATXN2 ATXN3 AURKA AVP AXL AZU1 B2M B4GALT1 B4GALT2 B9D2 BACE1 BACE2 BACH1 BACH2 BAD BAG3 BAK1 BAP1 BAX BBC3 BCAT2 BCHE BCL2 BCL2A1 BCL2L1 BCL2L11 BCL6 BCR BDKRB1 BDKRB2 BDNF BECN1 BEX1 BGLAP BID BIRC5 BLK BLNK BLOC1S1 BLVRB BMAL1 BMP2 BMP4 BMP6 BMPR1B BNIP3 BPGM BRAF BRCA1 BRCA2 BRD2 BRD3 BRD4 BRD7 BRDT BRF2 BRPF1 BSG BTD BTK C1QA C1QBP C2CD4A C2CD4B C3 C3AR1 C4A C4B C5 C5AR1 C5AR2 C9orf72 CA9 CACNA1A CACNA1C CACNA1S CACNA2D1 CACNB4 CALB1 CALB2 CALCA CALM1 CALM2 CALM3 CALR CAMK1D CAMK2G CAMK4 CAMKK2 CAMP CANX CAPG CAPN2 CAPN3 CARD18 CARD8 CARS1 CARS2 CASP1 CASP2 CASP3 CASP4 CASP6 CASP7 CASP8 CASP9 CASQ2 CAT CAV1 CAV3 CBR1 CBS CCDC6 CCK CCL1 CCL11 CCL13 CCL14 CCL15 CCL16 CCL17 CCL18 CCL19 CCL2 CCL20 CCL21 CCL22 CCL23 CCL24 CCL25 CCL26 CCL3 CCL3L1 CCL4 CCL4L1 CCL5 CCL7 CCL8 CCN2 CCNA2 CCNB1 CCND1 CCNF CCR1 CCR2 CCR3 CCR4 CCR5 CCR6 CCR7 CCRL2 CCS CD14 CD163 CD180 CD24 CD274 CD28 CD300A CD34 CD36 CD38 CD4 CD40 CD40LG CD44 CD46 CD47 CD55 CD5L CD6 CD68 CD69 CD79A CD80 CD82 CD86 CD96 CDC25A CDC25C CDC42 CDCA3 CDH1 CDH2 CDH5 CDK1 CDK2 CDK4 CDK5 CDK6 CDK9 CDKN1A CDKN1B CDKN2A CDKN2B CDKN3 CDO1 CEBPA CEBPB CEBPG CELA1 CERS6 CFAP410 CFH CFI CFL1 CFLAR CFTR CGAS CHAC1 CHADL CHAT CHCHD10 CHCHD2 CHEK1 CHGA CHI3L1 CHIA CHKA CHKB CHMP1A CHMP2B CHMP5 CHMP6 CHP1 CHST1 CHST2 CHST4 CHUK CIITA CIRBP CISD1 CISD2 CISD3 CLEC10A CLEC4A CLEC7A CLIC1 CLTRN CLU CMKLR1 CMKLR2 CNR1 CNR2 CNTF CNTNAP2 COA8 COL2A1 COL6A1 COMT COPZ1 COQ2 COX15 COX4I2 COX5A COX6B1 CP CPEB1 CPOX CPQ CPT1A CPT1B CPT2 CR1 CR2 CRAT CREB1 CREB3 CREB5 CREBBP CRH CRHBP CRHR1 CRLF2 CRP CRYAA CRYAB CS CSF1 CSF1R CSF2 CSF3 CSK CSRP3 CST3 CTLA4 CTNNB1 CTNNBIP1 CTSB CTSD CTSG CTTN CUEDC2 CUL1 CUL3 CX3CL1 CX3CR1 CXCL1 CXCL10 CXCL11 CXCL12 CXCL13 CXCL16 CXCL2 CXCL3 CXCL5 CXCL6 CXCL8 CXCL9 CXCR1 CXCR2 CXCR3 CXCR4 CXCR6 CYB5A CYB5R1 CYB5R3 CYBA CYBB CYC1 CYCS CYGB CYP11A1 CYP11B2 CYP17A1 CYP19A1 CYP1A1 CYP1A2 CYP1B1 CYP20A1 CYP21A2 CYP26B1 CYP27A1 CYP2A6 CYP2B6 CYP2C19 CYP2C8 CYP2C9 CYP2D6 CYP2E1 CYP3A4 CYP3A5 CYP4F2 CYP4F8 CYSLTR1 DAB2IP DAO DAPK1 DAXX DAZAP1 DBH DCAF7 DCTN1 DDAH1 DDAH2 DDC DDIT3 DDIT4 DDR2 DDX3X DECR1 DEPDC5 DES DGKQ DHCR24 DHFR DHODH DHRS7B DHX9 DIABLO DLD DLG4 DLST DMD DMPK DNAH8 DNAJB1 DNAJB6 DNAJC13 DNASE1 DNM1L DNM2 DNMT1 DPEP1 DPP4 DRD1 DRD2 DRD3 DRD4 DRD5 DSP DSPP DUOX1 DUOX2 DUSP1 DUSP19 DYNC1H1 DYNLL1 DYRK1A DYSF E2F1 ECE1 ECH1 ECHS1 ECM1 EDN1 EDNRA EDNRB EEF1A1 EEF2 EGF EGFR EGLN2 EGR1 EHHADH EIF2AK1 EIF2AK2 EIF2AK3 EIF2AK4 EIF2B3 EIF2B4 EIF2S1 EIF4E EIF4EBP1 EIF4G1 ELAC2 ELANE ELAVL1 ELF3 ELK1 ELN ELOVL5 EMC2 ENC1 ENDOG ENG ENO1 ENO2 ENO3 ENPP1 ENPP2 EP300 EPAS1 EPHA2 EPHA3 EPHA4 EPHB6 EPHX1 EPHX2 EPO EPRS1 EPX ERBB2 ERBB4 ERCC6 ERCC8 ERN1 ERO1A ESR1 ESR2 ETFA ETFB ETFDH ETS1 ETV4 EXT1 EZH2 F11R F12 F2 F2R F2RL1 F3 F5 F8 FAAH FABP1 FABP4 FADD FADS1 FADS2 FAM120A FANCD2 FAR1 FARS2 FAS FASLG FASN FBXW7 FCER1A FCER1G FCGR1A FCGR2A FCGR2B FCGR3A FCGR3B FDXR FECH FFAR2 FFAR3 FFAR4 FGA FGF1 FGF2 FGF21 FGF7 FGFR1 FH FIG4 FIS1 FKBP1B FKBP5 FKRP FLT1 FLT3 FMO1 FMO2 FMO3 FMO4 FMR1 FN1 FNDC5 FOLR2 FOS FOSL1 FOSL2 FOXJ1 FOXM1 FOXO1 FOXO3 FOXO4 FOXP3 FPR1 FPR2 FPR3 FRZB FTH1 FTL FTMT FURIN FUS FUT4 FUT7 FXN FYN FZD7 G3BP1 G6PD GAA GABARAPL1 GABARAPL2 GABPB1 GAD1 GADD45A GADD45B GADD45G GAL GALNT14 GAP43 GAPDH GATA3 GBA1 GBP4 GBP5 GCDH GCH1 GCLC GCLM GDF15 GDNF GFAP GFER GFM1 GFM2 GGT1 GGT5 GH1 GHRL GIGYF2 GJA1 GLA GLE1 GLO1 GLRX GLRX2 GLRX5 GLS GLS2 GLT8D1 GLUD1 GLUD2 GLUL GMFB GNAS GNAT2 GOT1 GP1BA GPAT4 GPER1 GPR32 GPR33 GPR68 GPT GPT2 GPX1 GPX2 GPX3 GPX4 GPX5 GPX7 GPX8 GRB2 GRIA1 GRIA3 GRIN1 GRIN2A GRIN2B GRM1 GRM5 GRN GSDMD GSK3B GSN GSR GSS GSTA1 GSTA2 GSTA4 GSTM1 GSTM2 GSTM3 GSTM4 GSTM5 GSTO1 GSTO2 GSTP1 GSTT1 GSTZ1 GTPBP3 GUCY1A1 GYG1 GZMB H2AC18 H2AX H2BC1 H2BC21 H3C14 H6PD HADH HADHA HADHB HAMP HAO1 HAVCR1 HAVCR2 HBA1 HBB HBEGF HBG2 HCAR1 HCK HCRT HDAC1 HDAC2 HDAC4 HDAC5 HDAC7 HDAC9 HDDC3 HELLS HERPUD1 HFE HGF HIC1 HIF1A HILPDA HK1 HK2 HLA-A HLA-B HLA-DRA HLA-DRB1 HMGA1 HMGB1 HMGB2 HMGCL HMGCR HMOX1 HMOX2 HNF1A HNF4A HNRNPA0 HNRNPA1 HNRNPK HP HPRT1 HPS1 HPS5 HPSE HPX HRAS HRH1 HRH2 HRH4 HSD17B10 HSD17B11 HSD17B4 HSF1 HSP90AA1 HSP90AB1 HSP90B1 HSPA14 HSPA1A HSPA1B HSPA4 HSPA5 HSPA6 HSPA8 HSPA9 HSPB1 HSPB2 HSPD1 HSPG2 HTR1A HTR2A HTR2C HTR3A HTRA2 HTT HYAL1 HYAL2 HYAL3 HYOU1 IAPP ICAM1 IDH1 IDH2 IDO1 IFI16 IFNA1 IFNA10 IFNA13 IFNA14 IFNA16 IFNA17 IFNA2 IFNA21 IFNA4 IFNA5 IFNA6 IFNA7 IFNA8 IFNAR1 IFNB1 IFNG IFNGR1 IFNGR2 IFNL3 IGF1 IGF1R IGF2 IGF2BP1 IGF2BP2 IGF2R IKBKB IKBKG IL10 IL10RB IL11 IL12B IL13 IL15 IL16 IL17A IL17B IL17C IL17D IL17F IL17RA IL17RC IL17RE IL18 IL18R1 IL18RAP IL1A IL1B IL1R1 IL1R2 IL1RAP IL1RAPL1 IL1RAPL2 IL1RN IL2 IL20RB IL22 IL23A IL23R IL25 IL27 IL2RA IL2RB IL3 IL31RA IL33 IL33R IL34 IL36A IL36B IL36G IL36R IL36RN IL37 IL38 IL4 IL4R IL5 IL5RA IL6 IL6R IL9 INS INSR INTS2 IRAK1 IRAK2 IREB2 IRF1 IRF5 IRGM IRS1 ISCU ISG15 ITCH ITGA2 ITGAL ITGAM ITGAV ITGB1 ITGB2 ITGB3 ITGB6 ITIH4 ITPR1 JAK1 JAK2 JAM3 JAZF1 JDP2 JUN JUNB KCNE1 KCNE2 KCNH2 KCNJ2 KCNJ5 KCNJ8 KCNMA1 KCNQ1 KCNT1 KDM3B KDM4A KDM4D KDM5A KDM5C KDM6B KDR KEAP1 KIAA0319L KIF1B KIF20A KIT KL KLF2 KLF4 KLHDC3 KLHL24 KLKB1 KLRG1 KLRK1 KMT2D KNG1 KRAS KRIT1 KRT15 KRT16 KRT18 KRT8 LACC1 LAMP1 LAMP2 LANCL1 LARGE1 LAT LBP LBR LCAT LCE2C LCK LCN2 LDLR LEP LGALS1 LGALS3 LGALS9 LGMN LIAS LIFR LIG3 LIN28B LIPA LMNA LONP1 LOX LOXL3 LPA LPCAT3 LPIN1 LPL LPO LRP1 LRPPRC LRRFIP1 LRRK2 LTA LTA4H LTB4R LTB4R2 LTF LURAP1L LXN LY75 LY86 LY96 LYN LYRM1 LYRM4 LYZ MACIR MAFG MAOA MAOB MAP1LC3A MAP2 MAP2K1 MAP2K3 MAP2K4 MAP2K6 MAP2K7 MAP3K1 MAP3K11 MAP3K14 MAP3K5 MAP3K7 MAPK1 MAPK10 MAPK11 MAPK12 MAPK13 MAPK14 MAPK3 MAPK7 MAPK8 MAPK8IP1 MAPK9 MAPKAP1 MAPKAPK2 MAPKAPK3 MAPKAPK5 MAPT MARCHF5 MATR3 MB MBL2 MBP MCL1 MCU MDH1 MDH2 MDK MDM2 MDM4 MECOM MECP2 MEF2C MEFV MEP1B MET METTL14 MFHAS1 MFN2 MGLL MGMT MGST1 MIB1 MIB2 MICB MICU1 MIF MIOX MKI67 MLLT1 MLST8 MLYCD MMD MME MMP1 MMP13 MMP14 MMP2 MMP25 MMP3 MMP7 MMP8 MMP9 MPC1 MPO MRAP MRGPRX1 MRPL44 MRPS14 MRPS16 MRPS22 MRPS34 MS4A15 MSH2 MSMP MSN MSR1 MSRA MSRB1 MSRB2 MSRB3 MST1 MT-ATP6 MT-CO1 MT-CO2 MT-CO3 MT-CYB MT-ND1 MT-ND2 MT-ND3 MT-ND4 MT-ND5 MT-ND6 MT1G MT2A MT3 MTA1 MTCH1 MTDH MTF1 MTFMT MTHFR MTO1 MTOR MTR MTRFR MTTP MUC1 MUC5AC MUTYH MYB MYC MYCN MYD88 MYH6 MYH7 MYLK MYLK3 MYO5A MYO9A NAGLU NAGS NAIP NAMPT NAT2 NCAM1 NCF1 NCF2 NCF4 NCOA3 NCOA4 NCR3 NDP NDRG1 NDST1 NDUFA1 NDUFA10 NDUFA12 NDUFA13 NDUFA6 NDUFA9 NDUFAF2 NDUFB8 NDUFB9 NDUFS1 NDUFS2 NDUFS3 NDUFS4 NDUFS6 NDUFS7 NDUFS8 NDUFV1 NDUFV2 NEDD4 NEDD4L NEDD8 NEFH NEFL NEIL1 NEK1 NES NEU1 NF2 NFAM1 NFATC3 NFATC4 NFE2L1 NFE2L2 NFIX NFKB1 NFKB2 NFKBIA NFKBIB NFKBID NFKBIZ NFS1 NFU1 NFX1 NGB NGF NGFR NINJ1 NKG7 NKIRAS2 NLRC4 NLRP1 NLRP10 NLRP12 NLRP2 NLRP3 NLRP4 NLRP6 NLRP9 NME1 NNMT NOD1 NOD2 NOL3 NOS1 NOS1AP NOS2 NOS3 NOSIP NOSTRIN NOTCH1 NOTCH2 NOX1 NOX3 NOX4 NOX5 NPFF NPM1 NPPA NPPB NPY NQO1 NQO2 NR1D1 NR1D2 NR1H2 NR1H4 NR2C2 NR3C1 NR3C2 NR4A1 NR4A2 NR5A2 NRAS NRF1 NRG1 NRROS NSMAF NT5DC2 NTF3 NTF4 NTHL1 NTRK1 NTRK2 NTS NUDT1 NUPR1 ODAM ODC1 OGDH OGG1 OLR1 OPA1 OPRD1 OPRM1 OPTN ORM1 ORM2 OSBPL9 OSER1 OSGIN1 OSGIN2 OSM OTC OTUB1 OXA1L OXR1 OXSR1 OXT OXTR P2RX1 P2RX7 P2RY12 P4HB PAH PANX1 PANX2 PAQR3 PARK7 PARP1 PARP10 PARP11 PARP12 PARP14 PARP15 PARP16 PARP2 PARP3 PARP4 PARP6 PARP8 PARP9 PBXIP1 PC PCK2 PCNA PDCD1 PDE4A PDE5A PDGFB PDGFRB PDGFRL PDHA1 PDIA2 PDIA3 PDK1 PDK4 PDLIM4 PDSS2 PDX1 PDYN PEBP1 PECAM1 PEDS1 PENK PEPD PEX10 PEX11B PEX12 PEX2 PEX3 PEX5 PEX6 PF4 PF4V1 PFKM PFN1 PGAM5 PGD PGK1 PGRMC1 PHF21A PHKG2 PHYH PIDD1 PIEZO1 PIGA PIK3C2A PIK3C3 PIK3CA PIK3CB PIK3CD PIK3CG PIK3R1 PIK3R2 PINK1 PIR PJA2 PKD1 PKLR PKM PKP2 PLA2G10 PLA2G2A PLA2G2D PLA2G2E PLA2G3 PLA2G4A PLA2G4B PLA2G4C PLA2G6 PLA2G7 PLAA PLAT PLAU PLAUR PLCB1 PLCG1 PLD1 PLD3 PLD4 PLG PLGRKT PLIN2 PLIN4 PLP1 PLSCR1 PML PNKP PNMA1 PNPT1 POLB POLG POM121L12 POMC POMGNT1 POMT2 PON1 PON2 PON3 POR POU5F1 PPARA PPARD PPARG PPARGC1A PPBP PPIA PPIF PPIG PPOX PPP1R13L PPP1R15A PPP3CA PPP5C PRCP PRDM10 PRDX1 PRDX2 PRDX3 PRDX4 PRDX5 PRDX6 PRKAA1 PRKAA2 PRKAB1 PRKCA PRKCB PRKCD PRKCG PRKCQ PRKCZ PRKD1 PRKD2 PRKG1 PRKN PRL PRNP PRODH PROK2 PROM2 PRPH PRR5 PSAT1 PSEN1 PSEN2 PSIP1 PSTPIP1 PTAFR PTEN PTGDR PTGDR2 PTGER1 PTGER2 PTGER3 PTGER4 PTGES PTGFR PTGIR PTGIS PTGS1 PTGS2 PTK2 PTK2B PTN PTPA PTPN1 PTPN11 PTPN18 PTPN22 PTPN3 PTPN6 PTPRC PTS PTX3 PVALB PXK PXN PYCARD PYCR1 PYCR2 PYDC2 PYDC5 PYGM QDPR QSOX1 RAB44 RAB5A RAC1 RAC2 RAD51 RAF1 RAG2 RAP1GDS1 RARA RARRES2 RASGRP1 RB1 RBMS1 RBMXL3 RBP4 RBPJ RCAN1 REG3A REG3G REL RELA RELB REN REST RETN RGS4 RHOA RHOD RICTOR RIPK1 RIPK2 RNASE3 RNF112 RNF113A ROCK1 RORA RPA1 RPL8 RPS27A RPS6KA4 RPS6KA5 RPS6KB1 RPTOR RRM2 RRM2B RTN4 RUNX2 RXFP4 RXRA RYR1 RYR2 RYR3 S100A12 S100A7A S100A8 S100A9 S100B S1PR3 SAA1 SAA2 SAA4 SAAL1 SACK1G SAT1 SCARA3 SCARB1 SCD SCG2 SCGB1A1 SCN11A SCN2A SCN4A SCN4B SCN5A SCN9A SCNN1B SCO1 SCO2 SCP2 SCUBE1 SCYL1 SCYL3 SDC1 SDHA SDHAF1 SDHAF2 SDHB SDHC SDHD SEH1L SELE SELENOI SELENOK SELENON SELENOP SELENOS SELENOT SELL SELP SEMA7A SENP1 SENP3 SERPINA1 SERPINA3 SERPINB9 SERPINC1 SERPINE1 SERPINF1 SERPINF2 SERPINH1 SESN1 SESN2 SET SETD1B SETD2 SETD4 SETX SFTPB SFTPD SFXN4 SGCB SGK1 SGMS1 SGSH SHC1 SIAH1 SIAH2 SIGIRR SIGLEC1 SIGMAR1 SIL1 SIRT1 SIRT2 SIRT3 SIRT4 SIRT6 SLAMF1 SLAMF8 SLC11A1 SLC11A2 SLC16A1 SLC17A5 SLC18A2 SLC18A3 SLC19A3 SLC1A1 SLC1A2 SLC1A3 SLC1A4 SLC1A5 SLC22A5 SLC25A1 SLC25A13 SLC25A20 SLC25A27 SLC25A28 SLC25A3 SLC25A4 SLC2A1 SLC2A12 SLC2A14 SLC2A3 SLC2A4 SLC2A6 SLC2A8 SLC38A1 SLC39A14 SLC39A7 SLC3A2 SLC40A1 SLC4A1 SLC5A7 SLC6A2 SLC6A3 SLC6A4 SLC7A1 SLC7A11 SLC7A2 SLC7A5 SLC8A1 SLPI SMAD1 SMAD2 SMAD3 SMAD4 SMAD7 SMARCA4 SMG9 SMO SMPD1 SMPDL3B SNAP23 SNAP25 SNCA SNCAIP SNCB SNTA1 SNX4 SNX5 SOCS1 SOCS3 SOD1 SOD2 SOD3 SORCS2 SORD SORL1 SOX2 SP1 SPARC SPHK1 SPINK7 SPN SPNS1 SPP1 SPR SQSTM1 SRC SREBF1 SREBF2 SRF SRSF9 SRXN1 SST STAB1 STARD7 STAT1 STAT3 STAT4 STAT5B STAT6 STEAP3 STING1 STIP1 STK11 STK24 STK25 STK39 STK4 STMN1 STUB1 SULT1A3 SUMO1 SUMO2 SUOX SUV39H1 SYK SYP TAB2 TAC1 TAC4 TACO1 TACR1 TAF15 TAFAZZIN TALDO1 TARDBP TARS2 TAT TBK1 TBP TBXA2R TCF7L2 TCIRG1 TCN1 TECRL TEK TERT TF TFAM TFAP2A TFAP2C TFEB TFR2 TFRC TGFA TGFB1 TGFB2 TGFB3 TGFBR1 TGFBR2 TGM2 TH THBD THBS1 THEMIS2 TIA1 TICAM1 TICAM2 TIMM9 TIMP1 TIMP2 TIRAP TJP1 TLR1 TLR10 TLR2 TLR3 TLR4 TLR5 TLR6 TLR7 TLR8 TLR9 TMBIM4 TMED2 TMEM161A TMEM258 TMIGD3 TMSB4X TMSB4Y TNF TNFAIP3 TNFAIP6 TNFRSF10A TNFRSF10B TNFRSF11B TNFRSF1A TNFRSF1B TNFRSF4 TNFSF10 TNFSF11 TNFSF4 TNIP1 TNIP2 TNIP3 TOLLIP TOP1 TOR1A TOR2A TP53 TP53INP1 TP63 TP73 TPH1 TPI1 TPK1 TPM1 TPO TPPP3 TPSB2 TPST1 TPT1 TRAF2 TRAF3IP2 TRAP1 TRDN TREM2 TREX1 TRIB2 TRIB3 TRIL TRIM14 TRIM21 TRIM26 TRIM31 TRIM46 TRIM55 TRMT10C TRPA1 TRPM2 TRPV1 TRPV4 TSC1 TSC2 TSC22D3 TSFM TSPAN18 TSPAN2 TSPO TTN TTPA TTR TUBA1B TUBE1 TUFM TUSC2 TXN TXN2 TXNIP TXNRD1 TXNRD2 TYK2 TYMP TYR TYRO3 TYROBP TYRP1 UBC UBE2D2 UBE2L3 UBQLN1 UBQLN2 UBQLN4 UCHL1 UCN UCN2 UCP1 UCP2 UCP3 UGT1A1 UHRF1 ULK1 ULK2 ULK4 UMOD UNC13A UNC13D UNG USP11 USP35 USP7 UTP25 UTRN VAPB VARS2 VASP VCAM1 VCL VCP VDAC1 VDAC2 VDR VEGFA VEGFC VHL VIM VIP VIPR1 VKORC1L1 VLDLR VNN1 VPS13C VPS54 VTN VWF WDR83 WIPI1 WIPI2 WNK4 WNT5A WRN WWTR1 XBP1 XCL1 XCL2 XCR1 XDH XIAP XRCC1 XRCC5 XRCC6 YAP1 YBX1 YTHDC2 YWHAE YWHAZ YY1AP1 ZC3H12A ZEB1 ZEB2 ZFAND1 ZFP36 ZFP69B ZNF397 ZNF419 ZNF580
Column: 12035_2025_5542_MOESM6_ESM.xlsx-Table_S2-Table_S2_The_lists_of_FerrDb-_and_oxidative_stress-related_genes

Genes (12): ATF4 C3 GPX1 GPX2 GPX3 GPX4 HSPA5 HSPB1 IL6 PRDX1 PRDX2 SLC7A11
Column: 12035_2025_5542_MOESM6_ESM.xlsx-Table_S3-Table_S3_The_primer_sequences_of_qRT-PCR

Genes (411): AAK1 ABCA1 ABHD2 ABI2 ACADVL ACSL6 AEBP1 AFF4 AGO2 AGO3 AHNAK AK3 ALDH1L1 ALDH2 ALDOC AMER2 ANO8 APOE AQP1 AQP4 ARGLU1 ARHGAP5 ARHGEF10 ARL6IP1 ATP1A2 ATP1B2 ATP5F1E ATP5ME B4GALNT4 BAG3 BCL6 BOC C14orf132 C1orf198 C3 C6orf62 CALM1 CALM2 CAMK2N1 CANX CAPN2 CBX5 CCDC144A CCNL2 CD44 CD59 CD63 CD81 CD99 CEBPD CHD2 CHD4 CHDH CHI3L1 CHORDC1 CLK1 CLU CNN3 COL27A1 COL5A3 COX4I1 CPAMD8 CPE CRB2 CRYAB CSNK1A1 CSRP1 CST3 CTSD DAAM1 DDR1 DDR2 DDX17 DDX3X DDX5 DICER1 DNAJB1 DNAJB2 DNAJB6 DOCK7 DPP7 DPYSL2 DST DYNC1LI2 DYNLL1 ECE1 EEF1A1 EEF1D EIF1 EIF4A1 EIF5 ENHO ENO1 ENO2 EPHX1 EPM2AIP1 ERBIN EWSR1 EZR FAM107A FAM133B FAM181B FAU FBXO2 FGF2 FGFR1 FLNA FTH1 FTL FXR1 FXYD1 FZD3 GABARAP GABRG1 GAPDH GATAD1 GATM GFAP GJA1 GLG1 GLUL GNAS GPRC5B GPT2 GRAMD2B GTF2I H3-3A HHATL HIF3A HILPDA HMBOX1 HNRNPA2B1 HNRNPA3 HNRNPDL HNRNPU HOOK3 HP1BP3 HSP90AA1 HSP90AB1 HSP90B1 HSPA1A HSPA1B HSPA5 HSPA8 HSPA9 HSPB1 HSPD1 HSPE1 HSPH1 IDS IFITM3 IFRD1 IGFBP5 IGFBP7 IL6ST INPPL1 INTS6 IRF2BP2 IRS2 ITGAV ITGB8 ITM2B ITPRID2 KAT2A KCNJ10 KIAA0930 KIF1A KLC1 KLHL24 KMT2A KNOP1 KTN1 LAMP1 LAMP2 LCNL1 LCOR LENG8 LNPEP LRRC8A LTBP3 MACF1 MAFG MAP1B MAP3K2 MARCHF6 MARCKS MATN2 MAVS MDM4 METRN MICALL2 MKNK2 MLLT6 MT1F MT1G MT1M MT1X MT3 MTCH1 MTDH MTSS2 MXD4 MXI1 NACC2 NAIP NAP1L1 NASP NDRG2 NDUFA13 NDUFS1 NFASC NFIC NFKBIA NPDC1 NPEPPS NR2F1 NSD3 NUDT3 NUFIP2 NUPR1 OGA OGFRL1 OGT PABPN1 PAGR1 PAPOLA PAQR8 PAXBP1 PBXIP1 PCBP2 PCDH17 PCSK7 PDGFRB PEA15 PEBP1 PFKP PHYHD1 PKD1 PLCG2 PLEC PLIN5 PLOD2 PLXNB1 PMP2 PNISR PNPLA6 PNRC1 POLR2J3 POU3F2 POU3F3 PPM1K PPP1R3E PRCP PRDX1 PRDX6 PRKX PRNP PRRC2C PRRT2 PRXL2A PSAP PTCHD1 PTGES3 PTMA PTOV1 PTTG1IP PURA PWWP3A RANBP3L RASL12 RBBP6 RBM5 RHOBTB3 RHPN1 RNPC3 RPL10 RPL11 RPL13 RPL13A RPL18 RPL19 RPL21 RPL28 RPL3 RPL30 RPL32 RPL34 RPL36 RPL37 RPL37A RPL41 RPL6 RPL8 RPL9 RPLP1 RPLP2 RPS12 RPS14 RPS15 RPS19 RPS23 RPS24 RPS25 RPS27 RPS28 RPS29 RPS6KA5 RPS8 RPS9 RTN3 RUFY3 RXRA S100A6 SACS SAFB2 SAMD4B SARAF SCARB2 SCD SDC4 SELENOP SELENOW SEPTIN2 SEPTIN7 SEPTIN8 SERF2 SERPINA3 SERPINB6 SERPINE2 SH3BP2 SIRPA SLC22A17 SLC24A4 SLC25A18 SLC25A29 SLC38A1 SLC38A2 SLC3A2 SLC5A3 SLC7A11 SLITRK5 SMARCC2 SMG1 SMTN SNORC SNRNP70 SOX9 SPARC SPEN SPP1 SQSTM1 SREK1 SRRM2 SSPN STARD3 STOM STX16 SUGP2 SUN2 SYNM SYT11 TACC1 TAF1D TCF4 TEAD1 TECR TJP2 TKT TLR4 TMBIM6 TMEM132A TMEM245 TMEM259 TMEM47 TMT1A TNRC6B TOB2 TOGARAM2 TPD52L1 TPM1 TPP1 TPT1 TRIL TRIM8 TTC3 TUG1 TUT4 UBB UBC UBE2D3 UBE2G2 UBN2 VAMP2 VAPA VCAN VEGFA VPS13C VSIR WDR6 WFS1 WIPF2 ZBTB16 ZBTB37 ZBTB7A ZFAND5 ZFP36L1 ZFP36L2 ZKSCAN1 ZMAT3 ZNF106 ZNF207
Column: 12035_2025_5542_MOESM6_ESM.xlsx-Table_S6-Table_S6_Differentially_expressed_genes_between_PD_and_CON_groups

Genes (423): AAK1 ABCA1 ABHD2 ABI2 ACADVL ACSL6 AEBP1 AFF4 AGO2 AGO3 AHNAK AK3 ALDH1L1 ALDH2 ALDOC AMER2 ANO8 APOE AQP1 AQP4 ARGLU1 ARHGAP5 ARHGEF10 ARL6IP1 ATP1A2 ATP1B2 ATP5F1E ATP5ME B4GALNT4 BAG3 BCL6 BOC C14orf132 C1orf198 C3 C6orf62 CALM1 CALM2 CAMK2N1 CANX CAPN2 CBX5 CCDC144A CCNL2 CD44 CD59 CD63 CD81 CD99 CEBPD CHD2 CHD4 CHDH CHI3L1 CHORDC1 CLK1 CLU CNN3 COL27A1 COL5A3 COX4I1 CPAMD8 CPE CRB2 CRYAB CSNK1A1 CSRP1 CST3 CTSD DAAM1 DDR1 DDR2 DDX17 DDX3X DDX5 DICER1 DNAJB1 DNAJB2 DNAJB6 DOCK7 DPP7 DPYSL2 DST DYNC1LI2 DYNLL1 ECE1 EEF1A1 EEF1D EIF1 EIF4A1 EIF5 ENHO ENO1 ENO2 EPHX1 EPM2AIP1 ERBIN EWSR1 EZR FAM107A FAM133B FAM181B FAU FBXO2 FGF2 FGFR1 FLNA FTH1 FTL FXR1 FXYD1 FZD3 GABARAP GABRG1 GAPDH GATAD1 GATM GFAP GJA1 GLG1 GLUL GNAS GPRC5B GPT2 GRAMD2B GTF2I H3-3A HHATL HIF3A HILPDA HMBOX1 HNRNPA2B1 HNRNPA3 HNRNPDL HNRNPU HOOK3 HP1BP3 HSP90AA1 HSP90AB1 HSP90B1 HSPA1A HSPA1B HSPA5 HSPA8 HSPA9 HSPB1 HSPD1 HSPE1 HSPH1 IDS IFITM3 IFRD1 IGFBP5 IGFBP7 IL6ST INPPL1 INTS6 IRF2BP2 IRS2 ITGAV ITGB8 ITM2B ITPRID2 KAT2A KCNJ10 KIAA0930 KIF1A KLC1 KLHL24 KMT2A KNOP1 KTN1 LAMP1 LAMP2 LCNL1 LCOR LENG8 LNPEP LRRC8A LTBP3 MACF1 MAFG MAP1B MAP3K2 MARCKS MATN2 MAVS MDM4 METRN MICALL2 MKNK2 MLLT6 MT-ATP6 MT-CO1 MT-CO2 MT-CO3 MT-CYB MT-ND1 MT-ND2 MT-ND3 MT-ND4 MT-ND4L MT-ND5 MT1F MT1G MT1M MT1X MT3 MTCH1 MTDH MTSS2 MXD4 MXI1 NACC2 NAIP NAP1L1 NASP NDRG2 NDUFA13 NDUFS1 NFASC NFIC NFKBIA NPDC1 NPEPPS NR2F1 NSD3 NUDT3 NUFIP2 NUPR1 OGA OGFRL1 OGT PABPN1 PAGR1 PAPOLA PAQR8 PAXBP1 PBXIP1 PCBP2 PCDH17 PCSK7 PDGFRB PEA15 PEBP1 PFKP PHYHD1 PKD1 PLCG2 PLEC PLIN5 PLOD2 PLXNB1 PMP2 PNISR PNPLA6 PNRC1 POLR2J3 POU3F2 POU3F3 PPM1K PPP1R3E PRCP PRDX1 PRDX6 PRKX PRNP PRRC2B PRRC2C PRRT2 PRXL2A PSAP PTCHD1 PTGES3 PTMA PTOV1 PTTG1IP PURA PWWP3A RANBP3L RASL12 RBBP6 RBM5 RHOBTB3 RHPN1 RNPC3 RPL10 RPL11 RPL13 RPL13A RPL18 RPL19 RPL21 RPL28 RPL3 RPL30 RPL32 RPL34 RPL36 RPL37 RPL37A RPL41 RPL6 RPL8 RPL9 RPLP1 RPLP2 RPS12 RPS14 RPS15 RPS19 RPS23 RPS24 RPS25 RPS27 RPS28 RPS29 RPS6KA5 RPS8 RPS9 RTN3 RUFY3 RXRA S100A6 SACS SAFB2 SAMD4B SARAF SCARB2 SCD SDC4 SELENOP SELENOW SEPTIN2 SEPTIN7 SEPTIN8 SERF2 SERPINA3 SERPINB6 SERPINE2 SH3BP2 SIRPA SLC22A17 SLC24A4 SLC25A18 SLC25A29 SLC38A1 SLC38A2 SLC3A2 SLC5A3 SLC7A11 SLITRK5 SMARCC2 SMG1 SMTN SNORC SNRNP70 SOD2 SOX9 SPARC SPEN SPP1 SQSTM1 SREK1 SRRM2 SSPN STARD3 STOM STX16 SUGP2 SUN2 SYNM SYT11 TACC1 TAF1D TCF4 TEAD1 TECR TJP2 TKT TLR4 TMBIM6 TMEM132A TMEM245 TMEM259 TMEM47 TMT1A TNRC6B TOB2 TOGARAM2 TPD52L1 TPM1 TPP1 TPT1 TRIL TRIM8 TTC3 TUG1 TUT4 UBB UBC UBE2D3 UBE2G2 UBN2 VAMP2 VAPA VCAN VEGFA VPS13C VSIR WDR6 WFS1 WIPF2 ZBTB16 ZBTB37 ZBTB7A ZFAND5 ZFP36L1 ZFP36L2 ZKSCAN1 ZMAT3 ZNF106 ZNF207
Column: 12035_2025_5542_MOESM6_ESM.xlsx-Table_S6-Unnamed_1

Genes (17): ANGPTL4 C3 FGF1 FGF17 FGF2 FGF9 GAS6 GRN LGALS9 NAMPT NRG1 PDGFB PSAP PTN SEMA3B SPP1 VEGFA
Column: 12035_2025_5542_MOESM6_ESM.xlsx-Table_S7-Unnamed_2

Genes (23): C3AR1 CD44 CDH11 CDH5 ERBB3 ERBB4 FGFR1 FGFR2 FGFR3 FLT1 GPR37 GPR37L1 HAVCR2 INSR NUCLEOLIN PDGFRA PDGFRB PTPRC PTPRZ1 SDC3 SDC4 SORT1 TYRO3
Column: 12035_2025_5542_MOESM6_ESM.xlsx-Table_S7-Unnamed_3

Genes (15): ANGPTL4 C3 CX3CL1 EDN1 FGF1 GAS6 NAMPT NRG1 NRG3 PDGFB PSAP PTN SEMA3B SPP1 VEGFA
Column: 12035_2025_5542_MOESM6_ESM.xlsx-Table_S8-Unnamed_2

Genes (21): ALK CD44 CDH5 CX3CR1 EDNRB ERBB3 ERBB4 FGFR1 FGFR2 FGFR3 FLT1 GPR37 GPR37L1 INSR NUCLEOLIN PDGFRA PDGFRB PTPRZ1 SDC3 SDC4 TYRO3
Column: 12035_2025_5542_MOESM6_ESM.xlsx-Table_S8-Unnamed_3

Genes (20): ATF4 CP DDIT4 DDR2 FTL HSPA5 HSPB1 JUN KLHL24 MAFG MT1G NUPR1 PSAT1 RPL8 SAT1 SLC7A11 TLR4 TMSB4X TXNIP VEGFA
Column: 12035_2025_5542_MOESM6_ESM.xlsx-Table_S11-Table_S11_The_list_of_22_key_genes

Paper: PMC12669358
